Paper: PMC8699731
Gene lists read by software from the paper's tables and supplementary files (Rummagene). Names were converted to human gene symbols, whatever the organism studied; row order is not kept.

Column: fphar-12-787816.nxml--Targets
Caption: for molecular docking. The spatial coordinates and the lowest binding affinity are shown in **Table 3**  Docking results of active ingredients with target proteinsCASP3AKT1CDK1MAPK3JUNCDK2CDK5CCNB1CCNA2APPFOSMAPK1CDK4VEGFASTAT1BIRC5TOP2AAUKRBMCL1NEK2PLK1ARIL2CASP8CASP9TNFBDNFTYMS
Genes (27): AKT1, APP, AR, BDNF, BIRC5, CASP3, CASP8, CASP9, CCNA2, CCNB1, CDK1, CDK2, CDK4, CDK5, FOS, IL2, JUN, MAPK1, MAPK3, MCL1, NEK2, PLK1, STAT1, TNF, TOP2A, TYMS, VEGFA
